Paper: PMC13494489
Gene lists read by software from the paper's tables and supplementary files (Rummagene). Names were converted to human gene symbols, whatever the organism studied; row order is not kept.

Column: v1.xml-TABLE_2-Gene_names
Genes (11): GAPDH ATP5F1A HSPA9 ANP32B PSME1 DCD ZYX TXN XPNPEP3 CAVIN1 ERGIC1
